Gene lists read by software from the paper's tables and supplementary files (Rummagene). Names were converted to human gene symbols, whatever the organism studied; row order is not kept.

Genes (16): IL3RA, TNFRSF4, CD8A, PTPRC, ICOS, MRC1, IL7R, CD274, CD163, THBD, ICOSLG, CD19, NCAM1, CD27, CD4, CD14
Column: 41467_2023_39383_MOESM1_ESM.pdf-66-Marker
Caption: hypomagnesemia (one patient, 6.25%). All leukopenia events resolved spontaneously without infectious complications (Supplementary Fig. **1B**)  Supplementary Information

Genes (97): COL4A1, SDC1, TIMP3, SERPINE2, WNT5A, COL1A1, FAP, LAMA3, CXCL1, LAMC1, LAMA1, NID2, SERPINE1, MMP1, FERMT2, COL6A2, COL3A1, NT5E, SPOCK1, IL6, DKK1, PLOD1, ITGA5, NNMT, CALD1, FSTL3, THY1, ECM1, BMP1, TGFBI, FBN1, COL5A3, MMP14, COL6A3, FBLN2, TFPI2, PDGFRB, CADM1, COL12A1, LRRC15, ADAM12, VEGFC, CXCL12, FMOD, MATN3, FBN2, ITGB1, FN1, SNAI2, TNFRSF11B, TPM1, MMP2, AREG, BDNF, COL11A1, GLIPR1, POSTN, LGALS1, WIPF1, MFAP5, P3H1, NTM, CALU, CD44, SPARC, INHBA, FSTL1, MMP3, THBS2, COL5A1, LOXL2, GPX7, PMP22, CXCL8, PLOD3, VCAN, EMP3, LAMC2, CDH11, PTHLH, ID1, LUM, QSOX1, ANPEP, DCN, EFEMP2, HTRA1, CTHRC1, BGN, PFN2, PCOLCE, COL5A2, COL1A2, COL4A2, CRLF1, THBS1, CXCL6
Column: 41467_2023_39383_MOESM4_ESM.xlsx-EMT-EMT
Caption: underlying patient outcome, we inquired whether transcriptomic features would differentiate between PF (n = **1**)  Supplementary Data 1

Genes (18): APP, S100A4, SLCO2A1, FSTL1, PDGFA, POSTN, STC1, PF4, LUM, KCNJ8, ID1, VCAN, CCND2, CXCL6, TNFRSF21, COL3A1, COL5A2, NRP1
Column: 41467_2023_39383_MOESM4_ESM.xlsx-ANGIOGENESIS-ANGIOGENESIS
Caption: underlying patient outcome, we inquired whether transcriptomic features would differentiate between PF (n = **1**)  Supplementary Data 1

Genes (63): ETV5, NGF, ALDH1A3, GNG11, SLPI, EMP1, RETN, TSPAN1, TSPAN13, ADAM17, MMP9, YRDC, IL7R, MALL, HSD11B1, LY96, F13A1, GPRC5B, INHBA, PLAT, DUSP6, ADGRL4, TMEM176A, TRIB2, WNT7A, ETS1, CCND2, GALNT3, MMP10, GFPT2, ERO1A, VWA5A, GUCY1A1, TFPI, ENG, GABRA3, EREG, AVL9, CBR4, ACE, ITGBL1, EPHB2, CSF2, HKDC1, MPZL2, RELN, USH1C, PLEK2, TMEM158, GLRX, CBL, CXCR4, ETV4, MMP11, SPON1, MAP7, FLT4, ANGPTL4, PTPRR, IGF2, KCNN4, PLVAP, ID1
Column: 41467_2023_39383_MOESM4_ESM.xlsx-KRAS_SIGNALING_UP-KRAS_SIGNALING_UP
Caption: underlying patient outcome, we inquired whether transcriptomic features would differentiate between PF (n = **1**)  Supplementary Data 1

Genes (63): SECTM1, IFI35, CXCL9, USP18, PLSCR1, HLA-DRB1, IDO1, GBP4, RTP4, MX2, ZNFX1, NUP93, VCAM1, IRF1, B2M, RBCK1, PARP14, PML, ARID5B, ID1, MX1, CD74, RNF213, PSMB10, SLC25A28, CASP7, TNFAIP2, OAS3, TNFSF10, TRIM21, SPPL2A, CIITA, IL18BP, TRIM25, HLA-G, OGFR, CD40, IRF8, IFIH1, TDRD7, TOR1B, JAK2, STAT1, CXCL11, IL15, ADAR, FGL2, NFKB1, PSMB9, LAP3, IRF5, ISOC1, TRAFD1, HLA-B, XAF1, APOL6, SAMHD1, SOCS1, CDKN1A, NLRC5, CXCL10, HELZ2, IL7
Column: 41467_2023_39383_MOESM4_ESM.xlsx-Interferon_gamma-IFN-gamma
Caption: underlying patient outcome, we inquired whether transcriptomic features would differentiate between PF (n = **1**)  Supplementary Data 1

Genes (45): CXCL11, IRF1, OGFR, NCOA7, ADAR, EPSTI1, PARP14, PLSCR1, BST2, NUB1, IFIH1, IFI35, NMI, CXCL10, B2M, CSF1, TRIM21, MX1, TAP1, GBP4, LPAR6, PARP9, ELF1, MOV10, LAP3, GBP2, HLA-C, GMPR, RTP4, CMPK2, CD74, IL7, TRAFD1, TDRD7, DHX58, UBA7, SLC25A28, IL15, PSMB9, IFI44, TRIM25, PSMB8, HELZ2, USP18, ID1
Column: 41467_2023_39383_MOESM4_ESM.xlsx-Interferon_alpha-IFN-alpha
Caption: underlying patient outcome, we inquired whether transcriptomic features would differentiate between PF (n = **1**)  Supplementary Data 1

Paper: PMC10287640
